Gene lists read by software from the paper's tables and supplementary files (Rummagene). Names were converted to human gene symbols, whatever the organism studied; row order is not kept.

Genes (8): CA2 CLCN7 CTSK OSTM1 SQSTM1 TCIRG1 TNFRSF11A TNFRSF11B
Column: jcm-03-01490.nxml--Unnamed_2
Caption: Mutations responsible for these rare disorders affecting osteoclast activity are summarized in **Table 1**  Mutations in rare genetic bone disorders with osteoclast defectsGene affectedTCIRG1CLCN7OSTM1CAIILrp5CTSKSQSTM1TNFRSF11BTNFRSF11A

Paper: PMC4300535
